Gene lists read by software from the paper's tables and supplementary files (Rummagene). Names were converted to human gene symbols, whatever the organism studied; row order is not kept.

Genes (31): APC ARHGAP35 BCL6 CBFB CLIP1 CNTRL COL1A1 CREBBP CSMD3 CTNNB1 DIS3L2 EBF1 EPCAM ERCC5 FAM131B GBA1 HMBS HOXA13 IGF2BP2 IL21R IL6ST KAT6A PDGFRA PMS2 PREX2 RBM10 RUNX1 SETBP1 TP53 UBR5 USP6
Column: PATH-267-241-s002.xlsx-Table_S1-Unnamed_6

Paper: PMC12531123
